Paper: PMC13788188
Gene lists read by software from the paper's tables and supplementary files (Rummagene). Names were converted to human gene symbols, whatever the organism studied; row order is not kept.

Column: 41467_2026_78791_MOESM14_ESM.xlsx-Sheet1-Supplementary_Data_12_Summary_of_causal_evidence_for_candidate_protein_and_metabolite_mediators
Genes (88): AP1G2, ARFIP1, BCHE, BLVRB, BTD, C1QL2, CAMKK1, CASP9, CCL24, CEACAM3, CELA3A, CHGA, CLEC11A, CLEC12A, CLUL1, COLEC12, COMT, CPA2, CRISP2, CSF2, CTRC, CTSB, CTSC, CTSF, CXCL12, DAG1, DLK1, DPEP2, ECE1, ECM1, F2, F3, FCRLB, FDX2, FN1, FST, GAL, GBP1, GNPDA2, ICA1, ICAM3, IDO1, IFNG, IGFBP1, IL17RB, INSL5, KITLG, KYNU, LAMP2, LGALS9, LXN, LYAR, MANSC4, MATN3, MLN, MMP7, MYBPC2, MYL6B, NCAM1, NEDD9, NPHS1, P4HB, PAK4, PCDH9, PLA2G1B, PROC, PRTG, PTPRH, RNASEH2A, RNASET2, SCRIB, SEMA4C, SEZ6, SFRP4, SHISA5, SIRPA, SLA2, SLC51B, SPOCK1, SPTLC1, TAX1BP1, TFF1, TPMT, TPSD1, TSHB, VAT1, WFDC12, ZHX2

Column: 41467_2026_78791_MOESM18_ESM.xlsx-Figure_5B-prot
Genes (1742): A1BG, AARSD1, ABCA2, ABL1, ACAA1, ACAN, ACE, ACE2, ACP1, ACP5, ACRV1, ACTA2, ACTN2, ACTN4, ACVRL1, ACY1, ACY3, ADA, ADA2, ADAM12, ADAM15, ADAM22, ADAM23, ADAM8, ADAM9, ADAMTS1, ADAMTS13, ADAMTS15, ADAMTS16, ADAMTS4, ADAMTS8, ADAMTSL2, ADAMTSL4, ADGRB3, ADGRD1, ADGRE1, ADGRE2, ADGRE5, ADGRG1, ADGRG2, ADH1B, ADH4, ADIPOQ, ADM, AFM, AFP, AGR2, AGR3, AGRN, AGRP, AGXT, AHNAK, AHNAK2, AHSP, AIF1, AIF1L, AIFM1, AKAP12, AKR1B10, AKR1C4, AKR7L, AKT2, ALCAM, ALDH1A1, ALDH2, ALDH3A1, ALDH5A1, ALPI, ALPP, AMBP, AMIGO2, AMN, AMOT, AMY2A, AMY2B, ANG, ANGPT2, ANGPTL1, ANGPTL2, ANGPTL3, ANGPTL4, ANGPTL7, ANKMY2, ANPEP, ANXA1, ANXA10, ANXA2, ANXA5, AOC3, AP1G2, APBB1IP, APCS, APEX1, APLP1, APOA1, APOA2, APOA4, APOC1, APOD, APOE, APOF, APOH, APOL1, APOM, APPL2, AREG, ARFIP1, ARHGAP1, ARHGAP45, ARHGAP5, ARHGEF5, ARNT, ARSA, ASAH1, ASAH2, ASGR1, ASGR2, ASPN, ASPSCR1, ASS1, ATOX1, ATP6AP2, ATP6V1D, ATP6V1G1, ATRAID, ATRN, ATXN10, ATXN2L, AXL, AZU1, B2M, B3GNT7, B4GALT1, B4GAT1, BACC1, BACH1, BAG3, BAG4, BAIAP2, BAMBI, BATF, BCAM, BCAN, BCAT1, BCHE, BCL2, BCL2L11, BCL2L15, BGLAP, BLMH, BLVRB, BMP10, BMP4, BMPER, BNIP3L, BOC, BOLA1, BPIFB1, BPIFB2, BRDT, BRK1, BSG, BST1, BST2, BTD, BTN2A1, BTN3A2, C19orf12, C1GALT1C1, C1QA, C1QL2, C1QTNF1, C1QTNF5, C1QTNF6, C1QTNF9, C1RL, C1S, C1orf56, C2, C2CD2L, C3, C4BPB, C5, C7, C8B, C9, CA1, CA12, CA14, CA2, CA3, CA4, CA5A, CA6, CA9, CALB1, CALB2, CALCA, CALCB, CALCOCO2, CAMKK1, CANT1, CAPG, CASP1, CASP9, CBLIF, CBLN4, CBS, CC2D1A, CCAR2, CCDC80, CCER2, CCL11, CCL13, CCL14, CCL15, CCL16, CCL18, CCL19, CCL2, CCL20, CCL21, CCL22, CCL23, CCL24, CCL25, CCL27, CCL28, CCL3, CCL7, CCN1, CCN3, CCN4, CCN5, CCS, CD101, CD109, CD14, CD160, CD163, CD164, CD1C, CD2, CD200, CD200R1, CD207, CD209, CD22, CD244, CD248, CD27, CD274, CD276, CD28, CD2AP, CD300A, CD300C, CD300E, CD300LF, CD300LG, CD302, CD33, CD34, CD36, CD38, CD4, CD40, CD46, CD48, CD5, CD55, CD58, CD59, CD5L, CD6, CD63, CD7, CD70, CD72, CD74, CD79B, CD80, CD82, CD83, CD84, CD86, CD8A, CD93, CD99, CD99L2, CDA, CDC123, CDCP1, CDH1, CDH15, CDH17, CDH2, CDH3, CDH5, CDH6, CDHR1, CDHR2, CDHR5, CDK1, CDKN2D, CDNF, CDON, CDSN, CEACAM1, CEACAM16, CEACAM19, CEACAM20, CEACAM21, CEACAM3, CEACAM5, CEACAM6, CEACAM8, CEBPB, CELA2A, CELA3A, CELSR2, CEMIP2, CEP20, CEP43, CES1, CES2, CFB, CFC1, CFD, CFHR2, CFHR4, CFI, CFP, CGA, CGN, CGREF1, CHAD, CHCHD10, CHCHD6, CHGA, CHGB, CHI3L1, CHIT1, CHL1, CHMP6, CHRDL1, CILP, CIT, CKAP4, CKB, CLC, CLEC10A, CLEC11A, CLEC12A, CLEC14A, CLEC1A, CLEC3B, CLEC4A, CLEC4D, CLEC4M, CLEC5A, CLEC6A, CLEC7A, CLGN, CLIC5, CLMP, CLNS1A, CLPP, CLPS, CLSPN, CLSTN2, CLSTN3, CLUL1, CNDP1, CNTN1, CNTN2, CNTN3, CNTN4, CNTN5, CNTNAP2, CNTNAP4, COCH, COL15A1, COL18A1, COL1A1, COL24A1, COL3A1, COL4A1, COL5A1, COL6A3, COL9A1, COLEC12, COMP, COMT, COQ7, CORO1A, CORO6, COX5B, CPA1, CPA2, CPB1, CPB2, CPE, CPM, CPPED1, CPQ, CPVL, CPXM2, CR1, CR2, CRACR2A, CREG1, CRELD1, CRELD2, CRH, CRHBP, CRIM1, CRIP2, CRISP2, CRISP3, CRLF1, CRNN, CRTAC1, CRTAM, CRYBB1, CRYBB2, CSDE1, CSF1, CSF1R, CSF2, CSF2RA, CSF3R, CSNK1D, CSPG4, CSRP3, CST3, CST5, CST7, CSTB, CTBS, CTHRC1, CTRB1, CTRC, CTRL, CTSB, CTSC, CTSD, CTSE, CTSF, CTSH, CTSL, CTSO, CTSV, CTSZ, CUZD1, CWC15, CX3CL1, CXADR, CXCL1, CXCL10, CXCL11, CXCL12, CXCL13, CXCL14, CXCL16, CXCL17, CXCL3, CXCL6, CXCL8, CXCL9, CYB5R2, CYTH3, CYTL1, DAG1, DAPP1, DARS1, DBI, DCBLD2, DCN, DCTPP1, DCXR, DDAH1, DDC, DDR1, DDT, DEFB118, DFFA, DGCR6, DHPS, DIABLO, DIPK2B, DKK1, DKK3, DKK4, DLK1, DLL1, DLL4, DMD, DMP1, DNAJA4, DNAJB2, DNAJC9, DNER, DNM1, DNM3, DNMBP, DNPEP, DOCK9, DOK1, DOK2, DPEP1, DPEP2, DPP10, DPP4, DPP6, DPP7, DPT, DPY30, DRAXIN, DSC2, DSCAM, DSG2, DSG4, DTNB, DTX2, DTX3, DUT, DXO, DYNLT1, ECE1, ECHDC3, ECHS1, ECI2, ECM1, EDA2R, EDAR, EDDM3B, EDIL3, EDN1, EEF1D, EFCAB14, EFEMP1, EFHD1, EFNA1, EFNA4, EFNB2, EGFL7, EGFLAM, EGFR, EGLN1, EHBP1, EIF2AK2, EIF4E, EIF4EBP1, EIF4G1, EIF5A, ELAVL4, ELN, ELOA, ENAH, ENG, ENPP2, ENPP5, ENPP6, ENPP7, ENTPD2, ENTPD5, ENTPD6, ENTR1, EPB41L5, EPCAM, EPGN, EPHA1, EPHA2, EPHA4, EPHB4, EPHB6, EPO, EPPK1, EPS8L2, ERBB2, ERBB3, ERBB4, ERMAP, ERP44, ESAM, ESM1, ESYT2, EXOSC10, EXTL1, EZR, F10, F11R, F13B, F2, F2R, F3, F7, F9, FABP1, FABP2, FABP3, FABP4, FABP5, FABP6, FABP9, FAM13A, FAM20A, FAM3B, FAM3C, FAM3D, FAP, FAS, FASLG, FBLN2, FBN2, FBP1, FCAMR, FCAR, FCER1A, FCER2, FCGR2A, FCGR2B, FCGR3B, FCN1, FCN2, FCRL1, FCRL2, FCRL5, FCRL6, FCRLB, FDX1, FDX2, FEN1, FETUB, FGA, FGF16, FGF19, FGF21, FGF23, FGF5, FGF6, FGF9, FGFBP1, FGFBP2, FGFBP3, FGFR2, FGFR4, FGL1, FGR, FHIT, FKBP4, FKBP5, FLRT2, FLT1, FLT3, FLT3LG, FLT4, FMNL1, FN1, FNDC1, FOLH1, FOLR1, FOLR2, FOXO1, FOXO3, FRZB, FSHB, FST, FSTL1, FSTL3, FTCD, FUOM, FURIN, FUS, FZD8, GABARAP, GABARAPL1, GADD45GIP1, GAL, GALNT10, GALNT2, GALNT3, GALNT5, GALNT7, GART, GAS2, GAS6, GAST, GATD3, GBA1, GBP1, GC, GCG, GCHFR, GCLM, GCNT1, GDF15, GDF2, GDNF, GFAP, GFER, GFRA1, GFRA2, GFRA3, GGACT, GGCT, GGH, GGT1, GGT5, GH1, GHR, GHRL, GIGYF2, GIMAP7, GIMAP8, GIP, GIPC2, GIPC3, GKN1, GLA, GLB1, GLO1, GM2A, GMPR, GNLY, GNPDA2, GOLM2, GOT1, GP1BA, GP5, GPA33, GPC1, GPC5, GPD1, GPI, GPIHBP1, GPKOW, GPNMB, GPR15LG, GPR37, GPRC5C, GRIN2B, GRN, GRP, GRPEL1, GRSF1, GSN, GSR, GSTA1, GSTA3, GTPBP2, GUCA2A, GUSB, GYS1, GZMA, GZMB, GZMH, HAGH, HAO1, HAVCR1, HAVCR2, HBQ1, HBZ, HDAC8, HDAC9, HDGFL2, HEG1, HEPACAM2, HEPH, HEXIM1, HGF, HGFAC, HHEX, HIP1R, HJV, HMBS, HMCN2, HMOX1, HMOX2, HNMT, HNRNPK, HNRNPUL1, HPGDS, HPSE, HRC, HRG, HS3ST3B1, HS6ST2, HSBP1, HSD11B1, HSD17B14, HSDL2, HSPA2, HSPB6, HSPG2, HYAL1, HYOU1, ICA1, ICAM1, ICAM2, ICAM3, ICAM4, ICAM5, ICOSLG, IDI2, IDO1, IDS, IDUA, IFI30, IFNG, IFNGR1, IFNGR2, IFNL1, IFNLR1, IGDCC4, IGF1R, IGF2R, IGFBP1, IGFBP2, IGFBP3, IGFBP4, IGFBP6, IGFBP7, IGFBPL1, IGSF21, IGSF3, IGSF8, IGSF9, IL10, IL10RA, IL10RB, IL12B, IL12RB1, IL13RA1, IL15, IL15RA, IL16, IL17A, IL17C, IL17D, IL17RA, IL17RB, IL18, IL18BP, IL18R1, IL18RAP, IL19, IL1B, IL1R1, IL1R2, IL1RN, IL20RB, IL21R, IL22, IL2RA, IL2RG, IL32, IL33, IL33R, IL34, IL36G, IL36R, IL3RA, IL4, IL4R, IL5, IL5RA, IL6, IL6ST, IL7, IL7R, IMMT, IMPA1, IMPACT, ING1, INHBB, INHBC, INPP5D, INPP5J, INPPL1, INSL3, INSL4, INSL5, INSR, IQGAP2, IRAG2, ISLR2, ISM1, ITGA11, ITGA2, ITGA5, ITGA6, ITGAL, ITGAM, ITGAV, ITGB1, ITGB1BP2, ITGB2, ITGB6, ITGB7, ITGBL1, ITIH3, ITIH4, ITM2A, ITPR1, ITPRIP, JAM2, JAM3, JCHAIN, JUN, KAZALD1, KCTD5, KDR, KEL, KHK, KIAA1549, KIF1C, KIF22, KIR2DL2, KIR2DL3, KIT, KITLG, KLB, KLF4, KLK10, KLK11, KLK13, KLK14, KLK3, KLK4, KLK7, KLK8, KLKB1, KLRB1, KLRD1, KLRF1, KLRK1, KRT18, KRT19, KRT5, KRT8, KYNU, L1CAM, LACRT, LAG3, LAIR1, LAIR2, LAMA4, LAMB1, LAMP1, LAMP2, LAMP3, LAYN, LBP, LBR, LCAT, LCN15, LCN2, LCP1, LDLR, LECT2, LEO1, LEP, LEPR, LETM1, LGALS1, LGALS3, LGALS3BP, LGALS4, LGALS9, LGMN, LIF, LIFR, LILRA2, LILRA5, LILRA6, LILRB1, LILRB2, LILRB4, LILRB5, LIPF, LMNB1, LMNB2, LMOD1, LONP1, LPA, LPCAT2, LPL, LPO, LRCH4, LRG1, LRIG1, LRIG3, LRP1, LRP11, LRP2, LRRC25, LRRC37A2, LRRC38, LRRFIP1, LRRN1, LRTM2, LSM1, LSP1, LTA4H, LTBP2, LTBP3, LTBR, LUZP2, LXN, LY6D, LY75, LY9, LY96, LYAR, LYPD3, LYPD8, LYVE1, MAD1L1, MAMDC2, MAMDC4, MAN1A2, MAN2B2, MANEAL, MANSC1, MANSC4, MAP2, MAP2K1, MAPK13, MAPKAPK2, MARCO, MASP1, MATN2, MATN3, MB, MBL2, MCAM, MCEE, MCFD2, MDGA1, MDH1, MDK, MECR, MEGF10, MEGF9, MELTF, MEP1A, MEP1B, MEPE, MERTK, MET, METAP2, MFAP3, MFAP4, MFAP5, MFGE8, MIA, MILR1, MKI67, MLN, MME, MMP1, MMP10, MMP12, MMP15, MMP3, MMP7, MMP8, MMP9, MNDA, MOCS2, MPHOSPH8, MPO, MPRIP, MRC1, MRI1, MRPL58, MSLN, MSMB, MSR1, MST1, MTDH, MTIF3, MTUS1, MUC13, MUC2, MVK, MXRA8, MYBPC1, MYBPC2, MYCBP2, MYDGF, MYL1, MYL11, MYL3, MYL4, MYL6B, MYO9B, MYOC, MYOM2, MZB1, NAAA, NADK, NAGK, NAGPA, NAMPT, NAPRT, NBL1, NBN, NCAM1, NCAM2, NCAN, NCF2, NCR1, NCR3LG1, NCS1, NDUFA5, NDUFS6, NEB, NECTIN1, NECTIN2, NECTIN4, NEDD9, NEFL, NELL1, NEO1, NFASC, NFATC3, NFE2, NGFR, NGRN, NHERF2, NHLRC3, NID1, NINJ1, NIT1, NIT2, NME3, NMI, NMNAT1, NOMO1, NOS1, NOS2, NOS3, NOTCH1, NOTCH2, NOTCH3, NPC2, NPDC1, NPHS1, NPL, NPPB, NPPC, NPTX1, NPTX2, NPTXR, NPY, NRCAM, NRP1, NRP2, NRTN, NSFL1C, NT5C1A, NT5C3A, NT5E, NTF3, NTRK2, NTRK3, NUCB2, NUDT16, NUDT2, NUDT5, OBP2B, OCLN, ODAM, OGFR, OGN, OLR1, OMD, OMG, OPLAH, OPTC, ORM1, OSCAR, OSM, OSMR, OSTN, OTOA, OTUD7B, OXCT1, OXT, P4HB, PADI2, PADI4, PAFAH1B3, PAG1, PAK4, PALM, PALM2AKAP2, PALM3, PAM, PAMR1, PAPPA, PARK7, PARP1, PAXX, PBLD, PBXIP1, PCBD1, PCDH1, PCDH12, PCDH17, PCDH7, PCDH9, PCDHB15, PCSK9, PDCD1, PDCD1LG2, PDCD5, PDE5A, PDGFA, PDGFRA, PDGFRB, PDIA3, PDIA4, PDZD2, PDZK1, PEAR1, PECAM1, PENK, PEPD, PGA4, PGD, PGF, PGLYRP1, PGLYRP2, PGM2, PHLDB1, PHOSPHO1, PI3, PIGR, PIK3IP1, PILRA, PILRB, PINLYP, PKD1, PKD2, PKLR, PLA2G10, PLA2G15, PLA2G1B, PLA2G2A, PLA2G7, PLAT, PLAU, PLAUR, PLB1, PLEKHO1, PLG, PLIN1, PLIN3, PLSCR3, PLTP, PLXDC2, PLXNB2, PLXNB3, PMVK, PNLIP, PNLIPRP1, PNPT1, PODXL, PODXL2, POF1B, POLR2F, POMC, PON1, PON2, PON3, PPL, PPP1CC, PPP1R14D, PPP2R5A, PPP3R1, PPY, PRAP1, PRCP, PRDX3, PRDX6, PREB, PRELP, PRG2, PRKAB1, PRL, PRND, PROC, PROK1, PROS1, PRR4, PRRT3, PRSS2, PRSS22, PRSS27, PRSS53, PRSS8, PRTFDC1, PRTG, PRTN3, PRUNE2, PSAP, PSG1, PSIP1, PSMA1, PSMC3, PSMD1, PSME2, PSMG3, PSMG4, PSPN, PTGDS, PTGES2, PTGR1, PTH, PTH1R, PTK7, PTN, PTP4A3, PTPRB, PTPRC, PTPRF, PTPRH, PTPRK, PTPRM, PTPRN2, PTPRS, PTPRZ1, PTS, PTX3, PVR, PXN, PYDC1, PYY, QDPR, QPCT, QSOX1, RAB33A, RAB37, RAB44, RAB6A, RABGAP1L, RALY, RANBP1, RARRES1, RARRES2, RASSF2, RBFOX3, RBKS, RBP1, RBP2, RBP5, RBP7, RCC1, RCOR1, RECK, REG1A, REG1B, REG3A, REG4, RELT, REN, RET, RETN, RGMB, RGS8, RIDA, RNASE1, RNASE10, RNASE3, RNASE4, RNASE6, RNASEH2A, RNASET2, RNF149, RNF5, ROBO1, ROBO2, ROBO4, ROR1, RPL14, RRM2, RSPO1, RSPO3, RTBDN, RTKN2, RTN4R, S100A11, S100A12, S100A13, S100A14, S100A16, S100A3, S100A4, S100G, S100P, SAFB2, SAMD9L, SAP18, SART1, SAT2, SCAMP3, SCARA5, SCARB2, SCARF1, SCARF2, SCG2, SCG3, SCGB1A1, SCGB3A1, SCGB3A2, SCGN, SCLY, SCN4B, SCPEP1, SCRG1, SCRIB, SCRN1, SCT, SDC1, SDC4, SDHB, SDK2, SEL1L, SELE, SELENOP, SELL, SELPLG, SEMA3F, SEMA3G, SEMA4C, SEMA4D, SEMA7A, SEPTIN8, SERPINA1, SERPINA11, SERPINA12, SERPINA3, SERPINA6, SERPINA7, SERPINA9, SERPINB8, SERPINB9, SERPINC1, SERPIND1, SERPINE1, SERPINF1, SERPINF2, SERPINI1, SESTD1, SETMAR, SEZ6, SEZ6L, SEZ6L2, SF3B4, SFRP1, SFRP4, SFTPA2, SFTPD, SGSH, SH2B3, SHBG, SHISA5, SIAE, SIGLEC1, SIGLEC10, SIGLEC5, SIGLEC6, SIGLEC7, SIGLEC8, SIGLEC9, SIL1, SIRPA, SIRPB1, SIRT1, SIRT2, SIT1, SKAP1, SLA2, SLAMF1, SLAMF6, SLAMF7, SLAMF8, SLC16A1, SLC39A14, SLC39A5, SLC51B, SLIT2, SLITRK1, SLITRK2, SLITRK6, SLMAP, SLURP1, SMAD5, SMNDC1, SMOC1, SMOC2, SMPD1, SMPD3, SMPDL3A, SMS, SMTN, SNAP25, SNAPIN, SNCA, SNCG, SNED1, SNRPB2, SNX15, SOD2, SORBS1, SORCS2, SORD, SORT1, SOST, SOX9, SPART, SPESP1, SPINK1, SPINK2, SPINK4, SPINK6, SPINT1, SPINT2, SPOCK1, SPON1, SPON2, SPP1, SPRR3, SPRY2, SPTLC1, SRP14, SRPK2, SRPX, SSB, SSC4D, SSC5D, SSH3, SSNA1, ST6GAL1, STAB2, STAT2, STC1, STC2, STIP1, STX4, STX7, STX8, SUGT1, SULT2A1, SUMF2, SUOX, SUSD2, SUSD4, SUSD5, SYAP1, TACSTD2, TAFA5, TALDO1, TARBP2, TAX1BP1, TBC1D5, TBCA, TBL1X, TCL1A, TCN1, TCN2, TCOF1, TDP1, TEK, TEX101, TF, TFF1, TFF2, TFF3, TFPI, TFPI2, TFRC, TGFA, TGFB1, TGFBI, TGFBR1, TGFBR2, TGFBR3, TGOLN2, THBD, THBS2, THBS4, THOP1, THPO, THTPA, THY1, TIE1, TIGAR, TIGIT, TIMD4, TIMP1, TIMP2, TIMP4, TINAGL1, TK1, TLR1, TLR2, TLR3, TMOD4, TMPRSS11B, TMPRSS11D, TMPRSS15, TMPRSS5, TMSB10, TNC, TNF, TNFAIP2, TNFRSF10A, TNFRSF10B, TNFRSF10C, TNFRSF11A, TNFRSF11B, TNFRSF12A, TNFRSF13B, TNFRSF13C, TNFRSF14, TNFRSF17, TNFRSF19, TNFRSF1A, TNFRSF1B, TNFRSF21, TNFRSF4, TNFRSF6B, TNFRSF8, TNFRSF9, TNFSF10, TNFSF11, TNFSF12, TNFSF13, TNFSF13B, TNFSF14, TNFSF8, TNN, TNNI3, TNR, TNXB, TOMM20, TOP1, TOP1MT, TOP2B, TOR1AIP1, TP53BP1, TP53I3, TPK1, TPM3, TPMT, TPP1, TPR, TPSAB1, TPSD1, TREH, TREM2, TREML2, TRIAP1, TRIM24, TRIM25, TSHB, TSPAN1, TSPAN7, TSPAN8, TTF2, TTN, TTR, TXN, TXNDC15, TXNDC5, TXNRD1, TYMP, TYRO3, UBE2L6, UBQLN3, UBXN1, ULBP2, UMOD, UPB1, UPK3A, USO1, USP25, USP28, UXS1, VAMP5, VASN, VAT1, VAV3, VCAM1, VCAN, VEGFA, VEGFB, VEGFD, VIT, VMO1, VNN1, VNN2, VPS4B, VSIG10, VSIG10L, VSIG2, VSIG4, VSIR, VSNL1, VSTM1, VSTM2L, VTCN1, VTI1A, VWA1, VWC2, VWC2L, VWF, WARS1, WASHC3, WDR46, WFDC1, WFDC12, WFDC2, WFIKKN1, WFIKKN2, WIF1, WNT9A, XCL1, XG, XPNPEP2, YAP1, YOD1, YWHAQ, ZBTB16, ZBTB17, ZHX2, ZNRD2

Column: 41467_2026_78791_MOESM18_ESM.xlsx-Figure_6C-Symbol; 41467_2026_78791_MOESM18_ESM.xlsx-Figure_S12A-B-Symbol; 41467_2026_78791_MOESM18_ESM.xlsx-Figure_S12D-Symbol
Genes (76): AP1G2, ARFIP1, BCHE, BLVRB, BTD, C1QL2, CAMKK1, CASP9, CCL24, CELA3A, CHGA, CLEC11A, CLEC12A, CLUL1, COLEC12, COMT, CPA2, CRISP2, CSF2, CTRC, CTSB, CTSC, CTSF, CXCL12, DAG1, DLK1, DPEP2, ECE1, ECM1, F2, F3, FCRLB, FN1, FST, GAL, GBP1, GNPDA2, ICAM3, IDO1, IFNG, IGFBP1, IL17RB, INSL5, KITLG, KYNU, LGALS9, LXN, LYAR, MANSC4, MATN3, MLN, MMP7, MYBPC2, NCAM1, NPHS1, P4HB, PCDH9, PLA2G1B, PROC, PRTG, PTPRH, RNASEH2A, RNASET2, SEMA4C, SEZ6, SFRP4, SHISA5, SIRPA, SLA2, SPOCK1, SPTLC1, TFF1, TPMT, TPSD1, VAT1, WFDC12

Column: 41467_2026_78791_MOESM18_ESM.xlsx-Figure_6E-Protein; 41467_2026_78791_MOESM18_ESM.xlsx-Figure_6E-Protein_y
Genes (19): BCHE, BLVRB, CAMKK1, CASP9, CCL24, CLUL1, DLK1, ECE1, FST, IDO1, MATN3, MYBPC2, NCAM1, NPHS1, PROC, RNASEH2A, SFRP4, SPOCK1, SPTLC1

Column: 41467_2026_78791_MOESM18_ESM.xlsx-Figure_6F-Protein
Genes (9): BCHE, CCL24, COLEC12, FST, MATN3, MYBPC2, NCAM1, RNASET2, TFF1
